Paper: PMC8006941
Source: Rummagene, which extracts columns of genes from supplementary tables. Genes are given as human symbols even where the study used another organism, and not in the table's order.

Column: Table_8.xlsx-Sheet1-Unnamed_0; Table_8.xlsx-Sheet1-Gene
Caption: Click here for additional data file
Genes (80): ACO2 AGAP2 AKR1A1 ALKBH5 AP1B1 AP2S1 APOL6 ATP5F1A BAK1 BCL10 CALM3 CCDC88C CCL21 CD6 CD74 CDC42EP5 CHAF1B CHCHD10 CHMP7 CIITA CNDP2 COL9A2 CSK CTDNEP1 CXXC1 DAPP1 DENND2D ECHS1 EIF4A1 ELAC2 FECH GLOD4 GSDMB GSKIP GUCD1 ITPKA LCN2 LPIN1 LRPAP1 LYG1 LYSMD2 MAEA ME2 MINK1 MRM3 MRPL20 MYRF NCKAP1L NDUFA6 NDUFV2 NLRC3 PHF23 PPIB PPP6R1 PSMD9 RAC2 RILP RPL22L1 RPS6KA1 SDHA SLC25A22 SLC37A1 SLC75A1 SMAD2 SMAP2 SREBF1 TCIRG1 TIMM22 TLCD3A TNFSF13 TOP3A TPGS2 TRABD TSR1 TVP23B TYMS UQCR10 XPNPEP1 ZMYND8 ZNF717

Column: Table_7.xlsx-Sheet_1-Gene
Caption: Click here for additional data file
Genes (297): ABI3 ACAP1 ACP2 ADCY7 ADPGK AGAP2 AGRN AGTRAP AKNA AKR1A1 ALAS1 ALDH16A1 ALKBH5 ANKFY1 AP1B1 AP2S1 APOL2 APOL6 ARHGAP45 ARHGAP9 ATP5F1A B2M BAK1 BATF2 BBS10 BST2 BTN2A2 C1QBP C2orf15 CALM3 CAMTA2 CASP1 CCDC85C CCL21 CD2 CD226 CD247 CD3D CD3E CD4 CD48 CD53 CD6 CD74 CD82 CD84 CDC42EP1 CDC42EP5 CIITA COPE CORO1A CRCP CRELD2 CRK CSK CTDNEP1 CTLA4 CXCL1 CXCL11 CXCL16 CXCL3 CXCL9 CXXC1 CYSTM1 CYTIP DENND2D DERL2 DOCK2 DOK3 DUS4L EDEM1 EHD1 EHD4 EIF4A1 EIF5A ELAC2 EMILIN2 ENO1 ERAP2 ETV7 FAM78A FBXO6 FCER1G FECH FERMT3 FGR FLII FMNL1 FRMD8 GBP2 GFI1 GGA1 GIMAP5 GM2A GPI GSDMB GSTO1 GUCD1 H2BC26 H3C13 HASPIN HAVCR2 HCLS1 HK3 HLA-DMA HLA-DMB HLA-DOA HLA-DPA1 HLA-DPB1 HLA-DQA1 HLA-DQB1 HLA-DRA HLA-DRB1 HLA-E HLA-F HPS5 IFI30 IKZF1 IKZF3 IL10RA IL17RA IL18RAP IL21R IL2RA IRF1 ITGAE ITGB2 ITGB7 ITK ITPKA JAK2 JAK3 KLF13 KLHL6 KLRD1 LAIR1 LAPTM5 LCP1 LIF LIMD2 LIPG LLGL1 LMF2 LMNTD2 LPIN1 LRPAP1 LYN LYSMD2 MAEA MAFB MAP2K1 MAP2K3 MAP4K1 MAPK11 MBD1 MCUB ME2 MFN2 MFNG MGAT1 MLH1 MMP25 MOCOS MRM3 MT2A MYO1G NACC2 NCF1 NCKAP1L NDUFV2 NECTIN2 NFATC1 NGEF NLRC3 NLRC5 NUDT8 NUGGC NUP210 PARVG PFN1 PGAM1 PHF23 PHLDA2 PHOSPHO2 PIK3AP1 PIK3R5 PKM PLAAT4 PLAUR PLEK2 PLXNB2 PML POU2F2 PPM1M PPP1R16B PPP6R1 PRDM1 PREX1 PRF1 PRKD2 PSMB10 PSMB6 PSMB8 PSMB9 PSME1 PSME2 PSTPIP1 PTPDC1 PTPRC PTPRCAP PUSL1 QSOX1 R3HDM2 RAC2 RASAL3 RASGRP1 RASSF4 RASSF5 RELT RGS1 RHBDF2 RHOG RHOH RIMBP3 RMC1 RNASEK RNF166 RNF19B RPL22L1 RPS6KA1 RPS6KB2 SAMSN1 SARDH SBNO2 SCYL1 SDF2L1 SFMBT2 SIRPG SLA SLAMF7 SLAMF8 SLC16A3 SLC18B1 SLC25A11 SLC25A22 SLC2A5 SLC37A1 SLC41A1 SLC75A1 SMAP2 SOD2 SPDYE3 SREBF1 STAT1 STAT2 STAT5A STK17B STX10 SYNE3 SYTL3 TAP1 TBC1D10C TCAF2 TCIRG1 TGFB1 TIGIT TMEM45A TNFRSF14 TNFRSF1B TNFSF13 TNIP1 TOP3A TPGS2 TRABD TRPV2 TSC22D1 TSR1 TUBGCP2 TYMP TYMS U2AF1L4 UBD UBE2L6 UBE2S VAPB VASP VSIR WDFY4 WRAP53 XPNPEP1 ZAP70 ZC3H12A ZDHHC18 ZNF138 ZNF608 ZNF831 ZXDA
